Paper: PMC8026772
Gene lists read by software from the paper's tables and supplementary files (Rummagene). Names were converted to human gene symbols, whatever the organism studied; row order is not kept.

Column: v1.xml-Table_II-Cytokine
Genes (20): CCL2, IL17F, CXCL9, IL6, IL15, IL2, HGF, VEGFA, IL17A, IL22, IL3, EGF, IL5, IL9, IL13, IL7, CXCL10, IL4, CCL5, IL10
